Paper: PMC7908976
Source: Rummagene, which extracts columns of genes from supplementary tables. Genes are given as human symbols even where the study used another organism, and not in the table's order.

Column: vaccines-09-00067.nxml--Gene
Caption: were differentially expressed at all the time points from day 1 to day 14; **Table 1**  Log2 fold-change values of the 22 genes differentially expressed from day 1 through day 14AGRNCCL2CMPK2EPSTI1HERC5IFI27IFI44IFI44LIFI6IFIT1IFIT3ISG15LY6EMX1OAS1OAS2OAS3OASLRSAD2SIGLEC1 (CD169)USP18XAF1
Genes (21): LY6E, IFI27, CCL2, ISG15, OAS2, USP18, IFI44, OASL, OAS3, CMPK2, HERC5, XAF1, IFI6, MX1, AGRN, EPSTI1, IFI44L, RSAD2, IFIT3, OAS1, IFIT1
